Source: Rummagene, which extracts columns of genes from supplementary tables. Genes are given as human symbols even where the study used another organism, and not in the table's order.

Genes (7): GAPDH IL6 MYH7 NPPA NPPB REST UCHL1
Column: mmc1.docx-0-Gene

Paper: PMC11327510
